Paper: PMC6557840 (part 6 of 7)
Gene lists read by software from the paper's tables and supplementary files (Rummagene). Names were converted to human gene symbols, whatever the organism studied; row order is not kept.

Column: 41598_2019_44924_MOESM2_ESM.xlsx-Protected_Day_of_Treatment-ENSEMBL_ID
Caption: baseline gene expression values were unavailable and were imputed in a gender-specific manner (Fig. S**1**)  Supplementary Dataset 1
Genes (2036): MRPL55, EEF1G, EZH2, SYNJ1, SIRT2, ETFB, SPECC1, MIIP, CRLS1, PLEKHM3, SLC25A6, BOP1, NASP, TIGD7, SMG7, PRMT2IP, DUS3L, FTO, CD4, FTSJ3, ATIC, NEURL4, MAF1, GPKOW, MEF2D, GRAP, TBC1D10C, INSYN2B, LYSMD4, MTMR3, PDZD2, DMAC2, PPFIA1, TOMM22, NCOA6, DNAH1, SPSB2, CDC34, FKBP5, CR2, KANSL2, INPP4A, HNRNPR, ANXA7, ERI1, CNPY2, NLRP1, BMPR2, PPP1R8, YEATS2, GAPVD1, CD48, AFG3L2, DHPS, STIM1, RPS6KA5, RPL18A, SMARCC2, FYTTD1, SNRPG, ZMYND11, PDZD11, NUP210, FYB1, UNK, PRELID1, HEG1, LTB, RBP7, SLC15A2, XPO5, PPM1G, SHOC1, SNUPN, HSD17B8, PEBP1, YIPF3, U2AF2, FLNA, PGAM5, SIPA1L3, TSNAX, SCAF4, NFATC3, SSH1, WASHC2A, RPS6KA4, SLC25A44, BICRAL, WRAP53, MCM7, GASK1B, COPZ1, DHX58, TBC1D1, EDF1, PHF12, HBG2, ZNF552, XYLT1, ZNF25, TMSB10, EIF3D, NBPF9, RGS17, LILRB2, SEPHS1, POGLUT3, SOD1, IRAK3, OGA, ZNF107, CNTRL, PGBD4, SNRPB, DOCK8, SLC25A5, BCS1L, ZNF264, STK11, LENG8, SLC35E2B, TMEM121B, PIGC, NDUFB8, E2F3, PPP1R12B, PER2, PGRMC1, CLN8, ZNF441, RREB1, HNRNPH3, APAF1, ORMDL3, CD55, TOP1, NFAT5, DEF6, ZZEF1, SPTLC2, LARGE1, MCC, PADI2, CLOCK, C19orf25, STAMBP, TAF9, ECPAS, SP110, INO80D, PCNX3, BCL2L11, SHMT2, SLC25A28, TAX1BP3, USP6NL, ADARB1, AMACR, ATF4, KMT2A, RRP9, TSC22D4, DCAF7, FBXO45, USP7, PRR5L, RIC8A, ATG4C, EEF2, UBP1, EEF1B2, TMC8, LYN, UBR4, TMEM131, REV3L, DGCR6L, SRCAP, RPS19BP1, TOP2A, CP, DARS1, TRAPPC6B, GNRH1, FOXJ2, ARID2, SARS1, UBE2S, PTPN1, LRRN2, RNF187, ACADVL, PTPN13, HADHA, CORO1C, FBL, OGFR, TMEM208, GORAB, GFER, CPT1A, TAPBP, CFAP298, EPG5, ZNF687, CFAP70, TPRA1, SLC7A6OS, EHMT2, ZNF445, ATP13A3, ZNF594, PSME1, AGA, HDAC4, TMEM165, CSNK1G3, ZNF318, ZFC3H1, SH3BP5L, ATOX1, MZT2A, AKR7A2, LCORL, KRTCAP2, SIT1, WNT4, PHB2, RMI1, SWI5, USP27X, OMG, ZNF480, FIS1, CSGALNACT1, UROD, UPF3A, IFT57, RPL10, ZC3H7A, IL2RB, SFT2D2, FBXW7, LMBR1, REL, TTI2, SNX27, MTCH2, CHD4, PKNOX1, TBL1X, POLR2E, GFUS, KMT2C, SMG1, ZBTB17, STEAP4, PPP1R15B, TLDC2, NAXE, TRIM39, CBLL1, ETFBKMT, ALDH2, COPS3, SLC2A1, TIMM50, R3HCC1, APOBR, CEBPZ, PCNX4, SLCO3A1, ERC1, PDE5A, H6PD, CNP, MAST3, IL15, SIN3A, MTPN, PDPK1, DEFA1B, CAPNS1, SLC4A4, SUMO3, UBN2, VKORC1, PRUNE2, TRUB2, NOP10, FCER1A, LCK, BST2, ZNF644, PRDX1, TIMP2, NFYB, PRDM5, GMFB, EOLA1, LYST, TADA3, MED13L, PLXND1, MTMR2, COPRS, ESR1, THAP12, DEDD2, TMEM203, SMG9, ZNF540, DHX36, STAU1, TRAPPC8, AFF1, SF3A3, GET3, TUBGCP2, TCFL5, NID1, TSEN15, AMMECR1, MS4A14, CD68, PARP15, TNIP2, STK38, SH2B3, RNF24, C11orf21, HMGB2, CSNK1G1, RIPK1, ASH1L, CYTH2, PSMD4, USP11, RBM14-RBM4, PNP, TP53BP2, MTIF2, ZAP70, CHD8, DPP7, UBAC1, GNPTAB, ACP1, GNAQ, BRI3BP, LARP4B, DUSP23, FBXW5, SACS, LATS1, DHX16, SUMO2, ATP6V1E1, NDUFV2, DRAP1, THYN1, TMEM223, EIF4EBP2, FRMD4A, CDC42, GNL3, ERVW-1, RPL37A, EIF2AK2, SDF2, SERTAD1, UBE2W, ASXL1, PXYLP1, ADI1, ELP5, TOMM20, RPL23, OSGEP, SMC6, REST, USP37, SERPINB8, PIK3IP1, YBX1, YAF2, ARMCX6, ANXA11, RFX3, LY86, PHF14, BUD23, CDC42EP3, SART3, FXR2, BOD1, RAPGEF1, UBASH3B, POLE, MAP4, OSMR, ANXA2R, IKZF3, LCP2, UBA1, CAD, KLF2, PSMC3, UQCR11, SLC24A4, ZCCHC8, SLC25A11, LRP1, MYOF, ATG14, FKBP8, RWDD4, CBX5, GDE1, ARNT, HELQ, HOOK3, ARHGDIB, DGKZ, IDS, PSMD9, RPTOR, KIF1B, TRANK1, HACD2, ACACA, P2RY13, NBEAL2, CREBZF, CUX1, DDX60L, CZIB, TMEM50B, CD2BP2, GPR155, ZCCHC17, SAMD4B, RPS7, RASSF2, MKS1, IKZF5, UBN1, SELENOH, CDK4, LHFPL2, SEC23IP, RPL34, FCGBP, TIGIT, PHYKPL, DNAH17, TOMM5, C1D, CASP2, ESD, SREBF1, TM9SF4, NOTCH1, RNF213, CYP2R1, EMC1, CXXC1, ADAMTSL4, KIAA0319, MTOR, RFFL, AOPEP, CALM3, ENO1, NPM1, PTTG2, TPT1, ATXN7L1, RPS28, MRGBP, EFNA4, MLXIP, CBFA2T3, BLVRB, SERPINB9, MACROH2A1, MRPL51, PATL2, ARFGEF2, H1-3, NEDD9, GON7, ARHGAP26, MCM3AP, NOTCH2NLA, PHF8, RPS20, ZCWPW1, UXT, PICK1, LIMD1, ANAPC11, TFCP2, MS4A1, UQCRC1, UBR5, GUCY1A1, TMEM9B, RACK1, HLA-DRB1, SAMD12, RAB5B, NCOR2, LMTK2, SEC31A, HNRNPA1L3, TRMT2A, ALKBH2, TKT, MUS81, SAP30BP, ARIH1, PTRH2, PTPN12, RPL31, ABT1, SEC61A2, APBB1, H2BC21, KBTBD4, ZNF155, CLC, ZNF852, RPL18, NUP160, LONP1, BAX, USP24, SETD1B, RFC4, ABAT, CLP1, STOML2, FOSL2, PIGX, TM9SF2, SPCS1, ASXL2, CWF19L2, MMP24OS, GSTP1, ZNF407, PUM1, MKLN1, LBH, DNHD1, RBM14, EIF3B, RPL24, CGRRF1, ATXN3, MFSD11, HSPA8, NKD1, GTF2A1, MRTO4, LRRC40, FBXL20, ALYREF, CLDN20, HDGFL2, CTNNBL1, CDK5, UBE4B, PLXNB2, RPL36, TPRG1L, DNAJA2, IFRD2, MARCHF2, CTSH, MAGED2, MRPL57, ARID3B, RUVBL2, ERAP1, PIK3CG, CD38, MTA2, MSH3, TUSC2, PLEKHF2, PRXL2A, SEMA7A, POLR1C, GALNT4, ZNF671, BAZ2A, SLC19A1, NPC1, ADAM17, RSPH9, GMPS, RPL36AL, RNF40, ZNF184, FOXN3, ZNHIT1, SORT1, SETBP1, MNT, MED12, NDUFV1, ATP5PF, PPP1R13B, PTK2B, DIAPH1, PHF5A, S1PR3, SPATA1, ARFGAP1, VTI1B, HEATR1, NDUFAF3, SWAP70, ZFP36, MRE11, SNX19, ALG10B, POM121C, HMGXB4, ZYX, ASNSD1, GDAP2, FARSA, PPP6C, CCS, SIDT1, SNW1, ANKRD17, PRPF31, MRPL43, SYNRG, LAPTM5, MIB2, TP53INP2, EEF1D, TCEAL8, CLTC, TANC2, CAPG, YTHDF3, VPS28, MOB2, CBR1, CD274, ARID1B, MEPCE, PSMB10, ELOVL1, MROH1, CCDC57, ARPC5L, TIAL1, CLSTN1, EP300, MYL12B, FBXO6, CSNK2A2, HSD17B12, PARP14, ARAP3, ATG101, ZMAT3, ST3GAL1, TPCN1, CAB39, NOP53, AREL1, HDAC9, CUTA, RPS18, HNRNPA1, SPSB3, GEMIN6, ATF7, DISC1, RDH13, TARS2, GPBP1L1, PHB1, SNAPC5, TOP1MT, GANC, TLN1, PPA1, INPP5D, PTCD2, NHLRC3, ZHX1, TJAP1, UPRT, SIL1, NPEPPS, HLA-DPB1, PIEZO1, HPSE, RPL7, ERP29, C6orf47, CNPPD1, BTG2, PLAGL2, METAP2, GBF1, ZNF10, USP34, CLN3, SVIL, S1PR4, ASF1B, GPR141, ZNF675, PALS1, COA4, ARFGAP3, RPS25, SLC30A7, CLEC1B, SIRT1, TMEM183A, CTDNEP1, ALPK1, MKNK2, C4orf33, POLR2A, INO80, ATXN1, TAF10, SZT2, PGBD2, TRRAP, ATP6V0B, EXOSC3, MYO5A, SGPP1, YY1AP1, SYT2, PRKCB, ARRDC2, TNKS2, PSME4, GRAMD4, ZNF22, NIPBL, RC3H1, MRPS18B, SETD5, EPHA1, ZFAND2B, SMAP2, CBX1, TRAPPC2L, CSTB, RPL4, TPM1, MRPL50, PIK3C2B, NTAN1, REPS2, NAXD, CCDC107, MBP, GPR183, PLEKHG4, CREBBP, UBE2Z, BECN1, RPL27A, STAT2, CNOT1, TNRC6A, PLEKHM1, BAZ1B, SDHA, TTL, DNAJC9, ALG5, RPL41, DDX41, SOS2, TNFSF4, NMD3, AKAP8L, KDM6B, B4GALT1, TP53I13, STAT3, ZBTB38, NPIPB13, UBXN7, ZNF566, PPIH, SNX17, EIF2B5, CIAO3, GPATCH3, COA3, CD3D, SNRPF, RPL35, MAF, KATNIP, DPCD, ACP6, SMARCA4, RBMS2, TERF2, DKC1, GSKIP, NPIPB5, SRPK2, AIP, ATL3, MTMR11, MTFP1, ZNF331, ANKRA2, IKZF1, ALKBH7, SLC25A38, DAD1, UBE2M, EIF4H, PARP9, PTMA, DOCK5, ERN1, DSC1, SF3B5, CELF1, NPIPA1, ATP6AP2, WDFY2, NDUFAB1, HIPK2, GNL1, VPS37B, GOSR1, C11orf98, KLHL29, CASP6, MRPS26, HTD2, BEX4, LSM1, VMA22, SOWAHD, METTL18, NFRKB, ILF2, DNM3, MED29, TNRC6C, ARID1A, RFTN2, CARD8, CBX3, ATP5MC3, CLCN5, CLTB, RPS12, AVEN, NME1, CMTM5, TEP1, RERE, SSNA1, SLFN13, SPTAN1, DYNLL1, ECI1, OTUD4, TIMM13, E4F1, MGRN1, KMT2E, PDK1, PSMD8, AKAP5, SESTD1, SERGEF, IL27RA, SMARCE1, GIMAP2, COL6A6, JMJD6, DAP, SRP9, FKBP1A, ALDOA, PPP2R2A, STK16, CCT7, SMCR8, TMED9, MEGF9, NUP188, RPS9, YJU2, EBP, ALG13, LDLRAD4, PRRC2C, PRRC2A, INTS7, ANPEP, DOK2, SLC23A2, HMG20B, SCRG1, GGA3, PWWP3A, EIF4G2, STARD7, FOXK1, C14orf119, FUOM, TM9SF3, MED14, OTUD7A, ITGAX, BORCS5, DPP8, R3HDM2, INPP5K, C3orf38, VASP, ALG8, WBP11, ZNF35, TULP4, SCRN2, SUPT16H, MAU2, MRPL18, SKI, JTB, KDELR3, ATG4D, NXF1, EBNA1BP2, MXD4, CCDC85C, ITM2C, KCTD15, APOOL, HLA-DOB, MRPL58, GRHPR, KCTD12, GUSB, ZMYM4, ITPRIPL2, CASP3, CCT3, DNASE2, SLC1A4, PANK4, REPIN1, RUBCN, RABEPK, ZNF304, DROSHA, NDUFB10, PAQR7, UCP2, IREB2, DSN1, ANKFY1, LST1, NSUN5, NOTCH2, SETD3, XPNPEP3, MCRIP1, MRPL23, SPATA20, PTPN23, RNF181, SF3A1, REEP5, ZCCHC9, CTDSP2, TMX1, ACAP1, ABHD14B, TBL3, EIF3I, PCNA, WHR1, MED26, IPO13, ZDHHC4, KLC4, ATF1, ZNF367, CASC3, SMCO4, STRIP1, NR2C2AP, DCXR, RAP1GAP2, WASHC2C, PODXL, TMEM131L, PEDS1, ZCCHC14, RPL6, SLF2, PCED1A, MAD2L1BP, EDEM1, HRH4, MDN1, PYCARD, TMEM144, DDIT4, NAPG, VPS33B, TCF25, CDK12, PLD1, NSMCE3, RPS6, AVL9, CAMLG, UBQLN2, UIMC1, TINF2, RPL10A, TMEM272, C19orf53, PIK3CB, UFL1, ULK1, MRPL39, WDR59, LETMD1, B3GAT2, RAB30, RBM10, VPS13D, OSTM1, RILPL2, DENND6A, CRACR2A, DUT, NXT1, RPF1, TMEM167B, CLIC1, ARHGEF11, PPIG, PSMB9, TRNAU1AP, CEP70, DOT1L, HRH2, DVL1, RBMXL1, SPARC, RBAK, CHD7, NUDT18, ARF3, PIH1D1, KDM5B, MPZL1, MAPKAP1, MAD1L1, MAML2, NATD1, TET2, DDX54, ZNF66, MAPK13, ZNF827, POLR2F, TCTN1, FUCA1, KAT7, HNRNPC, TMCO1, SKAP2, TMEM45B, ADIPOR2, CPSF7, HMGCL, ATP11A, AKAP11, PPP1R21, DMXL1, MYG1, CFP, PCYT2, ISCA2, NADK, MAPRE2, DAB2, ZC2HC1A, FUZ, ARL6IP4, PAPSS1, CAMTA2, DEFA1, LNPEP, KCTD5, KDM1B, BRMS1, LIX1L, KIAA0319L, DNAJA1, C1QBP, CNPY4, TTLL4, RRP1B, RPL15, MTMR7, TMEM63A, ZNF43, PML, GUK1, DDOST, ICAM2, PXN, BRD4, C2CD3, DEAF1, AGO3, TLK1, VAMP8, WDFY3, GGCT, BCAP31, SNRNP200, EIF4E3, KIAA0825, PI4KA, DDX23, UQCRQ, SP4, STOM, ZFYVE26, PHF10, HM13, GPSM2, KLHL9, ORMDL2, TIMM44, LAMTOR1, APRT, C1GALT1, HMGN1, DENND4B, ELOVL5, NAALADL1, CNOT6, IMP4, MARF1, CNDP2, EXO5, MRFAP1L1, RNF19A, CHTF8, MTIF3, CRKL, C1QTNF6, CCT5, ACOT13, LLGL1, FMNL1, UBE2I, TENM1, YY1, PALLD, B3GALT6, FBRS, EIF4A1, KMT2B, LSM4, AP1G1, CSNK1G2, ABCA2, C3orf62, GRWD1, FNBP1L, PSTK, CCDC127, JMJD4, RIN3, GALNS, QARS1, USF1, H2AC8, DAAM1, CDYL, FCN1, EIF4A3, BLCAP, SMUG1, ZNF217, RPS5, AHSA1, NF1, PPP1R11, ZNF146, NDUFA7, UGGT1, GLG1, DDX28, ARPC3, CA1, MBD5, MYDGF, PAQR8, EMP3, TMEM41B, SERF2, EEF1A1, NHSL2, HTR2B, RPL19, PUS3, PLGLB1, SERBP1, PDCD6IP, TUFM, POU2F1, RBM33, DCAF5, CD9, DIP2A, DNAJB9, ADD1, TSPAN13, MFNG, MRFAP1L2, UBXN6, ROGDI, MSH2, ACTB, KPNA5, NCBP2AS2, CD69, NUCB1, CYB5R1, GLO1, POLR1A, YIPF2, SRSF5, N4BP1, MSR1, SLC50A1, BTBD9, TAF7, TSLIG3B, ARF4, SCPEP1, SETD2, LRRTM2, ADPRS, TRAPPC9, PAN3, WNK1, TSPYL1, PPIB, TRIP4, CC2D2A, NAIP, JPT1, GFPT1, MED13, WDR83OS, NDUFB7, SLC35B2, NREP, AAMP, CAST, WWC3, RAD21, PEX16, SEC24A, GALNT10, SARAF, MAGEF1, GTF2F1, ZNF622, SCLY, CDC40, H1-4, KAT6A, MTCL2, RMP64, BSCL2, FIP1L1, PPP3CB, FCHSD2, HNRNPA1L2, SNRPD3, TSR2, SRSF8, PHACTR4, RPS3, P2RX7, P4HA1, MAFB, PTPRJ, SART1, VPS72, CD247, BORCS7, COX4I1, ABHD16A, SLC48A1, CCDC102B, NDUFB11, CCDC59, CTBS, OAS3, PPP2CB, ARHGAP31, TMSB4X, DNAJB1, CCDC22, FAM50A, SORL1, PKD1, USP10, RPL8, KYAT3, BRK1, MEA1, WNT7A, DCAF11, KDM3B, CDR2, PRUNE1, SLC27A3, CDK6, SPOPL, RBM26, ARPC1B, GAB2, SDF4, YIPF6, NDUFA13, CDC26, PPP2R2B, GPSM3, PNRC2, UBE2Q1, INTS3, CMIP, FNDC3B, FDPS, AK1, SH3BP5, DYNC1H1, TBC1D23, ATXN2L, BEND4, ZFP36L2, POLR3GL, NDUFS6, CLIP1, TRIM66, CFAP20, CALHM6, LPIN1, HDHD5, UQCRB, INO80B, RBM28, ZFYVE21, HMOX2, CCL4, SH2D1A, AMY2B, GTF2I, PRDX5, FAM120B, PTPRE, BUD31, SF1, RNF111, RPS19, NEDD8, ZNF592, UNC93B1, MPG, KRAS, SCFD1, PSMC1, SSH2, APPL2, C15orf61, MGAM2, LARP1, RASSF5, URB1, EPB42, TFEB, RNF138, RAN, SLF1, CD72, PITPNB, GABBR1, PTCD1, PSME2, RALGAPA2, STMP1, NSMCE1, DCP1A, FAM32A, BTBD1, IK, ZMAT2, CEP68, HIF1AN, FBXL6, FAM216A, HMGN3, SAMHD1, PRPF19, SEMA4D, AP4E1, PDCL, PEX12, CD82, PRPS1, DAPK3, MRPS34, OBI1, SUGP1, CARD16, RNF113A, CENPB, NEK9, RANBP1, RABEP2, ACO1, LPP, ADAR, RPL13, PAK2, CHP1, TRIM34, B3GAT3, ZMYND19, CSTF2T, ETV6, RO60, BATF, RCBTB1, ZNF485, TRIM33, GSS, EIF4G3, MOB3C, FAM219B, GTF3C4, HERC2, NABP1, ARHGEF7, LTN1, EMC2, WTAP, NFATC2, CNOT3, FAU, BCL6, CARD6, TSR3, TPM4, DTX3L, UBXN1, PATL1, FOXO1, DIABLO, NFAM1, TRAPPC12, EP400, EIF2B1, RHOT2, GIMAP7, ZBTB14, CACNB2, GNPAT, SLC44A2, MBD2, MYL6, POLDIP2, MIDEAS, SEC31B, HDGFL3, RING1, EEIG1, NCOA2, ATG2A, FAM120A, AQP3, MTERF4, AFF4, CREB5, GLIPR1, DNAJC16, ARHGAP17, CORO1A, NPIPB12, RNF139, CRLF3, BTBD6, NUAK2, TRA2A, CDYL2, LMNB2, KDM2A, HPGD, TUBGCP3, MSN, ARLN, NUP155, DBR1, NCAPH2, GCNT7, ATP5MG, RPL14, LGALS1, ABCF3, WDR45B, MAP3K14, TSLIG3A, GAB3, XRRA1, GSK3B, GYPA, UFD1, ZBTB45, RASGRP2, BACE1, NCOA1, RASSF3, CCT8, KBTBD8, MIER1, KCTD21, RPL3, PRMT1, CD300E, MED15, FAABTP, EWSR1, CTCF, ZSCAN26, ZNF41, MRPS18A, ZNF544, TPM3, RTL5, TIMM29, ATL2, TIMM17B, CSF1R, STK35, ATP5PD, PACS1, HGSNAT, RAB28, BCL2, COPS8, MICU1, PLXNA1, ACP5, SPTY2D1, IQSEC1, ESF1, PARK7, GOLGA8B, CLASP1, RC3H2, ADRM1, RNH1, PPP1R2, JMJD1C, RPS10, SDHAF1, DUSP16, LAMB1, RNF135, LMAN2, AUP1, SYNE3, IGBP1, ZFR, CAMKK2, SDHB, SMPD4, ATG4B, ITGAL, HAUS6, PLCG2, PFDN5, TNRC18, TMEM87B, BCL7C, KMT2D, HLA-DOA, S100A9, SRRM2, FKBP14, PRKACB, GNPTG, FLOT1, RPSA, BRAF, THOC6, PHKA2, TSPO, RAP2A, SCYL2, EMC10, HNRNPA0, TAS2R3, RALGPS1, EIF3G, SUSD6, COQ6, RBFA, NFE2L3, CHMP6, DDX47, REV1, PCYOX1L, MOCS3, GATAD2B, TAF4, DESI2, ARHGAP4, AIM2, LUZP1, GALC, KATNAL1, RPS11, ZEB2, C12orf76, RPL9, RNF25, ZNF226, CYFIP2, MTSS1, NUDT16L1, MCM2, MTRFR, PSMB4, EIF3K, MRPL21, LMO4, ZBTB22, BLTP1, UBR3, CCDC6, FBXL15, HNRNPA3, JAK3, POLR1E, SYPL1, PHF21A, RPLP0, SIN3B, KLHDC3, SLC12A6, GOLM2, ID3, IL33R, FUS, RAB22A, PDCL3, PRPF4, MAVS, ATP5F1B, RNF19B, HLA-E, CRISPLD2, SIK3, DUS1L, MTF1, IFNAR1, SUPT6H, PHC3, SLC39A7, SEC61G, ZNF141, USP20, TEX264, VCF1, CIC, SNX4, MECP2, SERTAD2, SH3GLB2, PDAP1, PRKDC, MED11, ATP6V1G1, C5AR1, MYH9, EIF4B, ENTPD4, AAK1, RAB14, GREB1L, GOLGA1, ANKRD33B, ATP8B1, BPNT2, CEP104, VAPA, TMEM205, DNAJC13, PRKAG1, UNC45A, INO80E, FCER1G, ATP5F1C, GNB1L, CCL3L3, IFIH1, TRAM2, NOC2L, RNF121, COQ8A, SUGT1, MFAP1, FIBP, RTN4, MZT2B, UBE2K, TNRC6B, SCAMP1, CS, DYSF, CD58, KIF22, SECISBP2L, NCK2, CIB1, HACD3, NDUFC2, C12orf57, CETN3, BLOC1S5, SLC22A5, NOSIP, PPIL3, AMIGO2, VHL, RHOB, ENTPD1, UTP20, ZFP62, SIRPA, SIPA1L1, CABIN1, RAB1B, ANTKMT, DDAH2, DMXL2, MPHOSPH8, HLA-DMB, ARHGAP35, CX3CR1, CETN2, BBIP1, CTBP1, IFI35, ANKZF1, FAM168A, R3HDM1, GRPEL1, USP1, PUM2, CLTA, KLHL20, DOP1B, MDH1, ANKRD52, IGF2R, MADD, ABI3BP, COA1, USP38, CAMK1, GON4L, CAMP, DEGS1, SNRPN, NINJ2, TAF6L, BHLHE40, TNFSF14, CARHSP1, USB1, AMFR, YTHDF2, BUD13, CD63, ZNF585A, SEC61A1, CTNND1, TXNL4B, ATP5PB, CARMIL2, ACP3, SPG11, ESRRA, AGBL5, TIGD3, WASF2, BABAM1, PLCH2, AKAP10, RABAC1, IDH3G, TMX2, EPS15L1, RCOR1, BLTP3A, GATD3, IRF4, NCSTN, ABCC1, ARL2, CDC14B, SEC24D, FAM117B, UFC1, HPCAL1, ZKSCAN8, RSBN1, ZNF808, TMED1, ASB1, DCUN1D3, ATP2A2, MYO1D, YPEL3, SLC75A1, RESF1, PRDM10, ATP2B4, MOB3A, CHEK2, BORCS6, LAT2, CD46, POLH, MRPS23, DELE1, RBM17, DNAAF9, ARFGEF1, TAF11, ANGPT2, HMBOX1, NPIPB4, FZR1, KCNJ15, NUMB, C6orf120, FAM193A, MICAL1, POMK, AHCYL1, MRPL54, HELZ, DDX49, CDIPT, CDC123, SENP3, APBB1IP, RNF5, ADAP1, CD5, MAL, TMEM184B, BRD3, BBC3, IMPDH2, ATP5MC2, ATP2B1, CCT2, PDPR, COA8, STUB1, ZNF496, CPD, MAP3K5, MYLK, CSAD, WIPI2, USP45, TAF12, GPR107, MGAM, H2AC11, PHRF1, PPIA, TRIM62, NME2, KAT14, ARHGAP1, DENND1C, MBTPS2, APH1A, C1orf35, RELA, NXPE3, RALGAPB, USP9X, NCOR1, HAGH, AUTS2, MYH11, WIPF1, SUCO, UBE3B, VPS50, TNFRSF25, H2AJ, ADM, AARS2, JKAMP, ATG2B, DEFA3, RAB37, ABHD12B, THUMPD3, CTSB, ETHE1, TNS3, TRMT10A, USP35, CCDC97, PRPF8, STK10, MMP25, PRDX4, VPS39, RCC1L, MANF, ATXN1L, PLEKHA8, FBXO28, ANXA2, C1orf56, GLOD4, MTMR12, SUFU, RPS4X, KSR1, RNF38, KRI1, PPP1R10, RPL32, MYO9B, HDHD3, SIK2, PGAP2, SLC2A12, TUBD1, LFNG, RBBP4, PEX1, FRG1, CRTAP, MRPL32, PIGO, EML3, ALKBH4, SRPRA, SIRPB2, SYNGAP1, MOB3B, PHPT1, PARP4, ZNF181, HTT, CCDC121, RSL24D1, LPIN2, ABR, AKR1A1, GRAPL, WDR46, CBL, AKNA, CNBP, VIPR1, TCAF2, RFC2, PPP4C, GNS, ZNF706, PHF23, RHOC, TRIO, ASF1A, PIKFYVE, SUPT7L, EIF4E, GALT, ZNF234, CUZD1, DENND3, PFKL, CYREN, UNC50, REEP3, ARF5, COMT, HUWE1, NSA2, OXLD1
